Gene lists read by software from the paper's tables and supplementary files (Rummagene). Names were converted to human gene symbols, whatever the organism studied; row order is not kept.

Genes (24): ABTB1, ARHGAP18, ATG10, BFSP2, BTN3A2, COX19, CST3, DDX17, DNM3, ENPP2, GBP3, GOLGA7B, H3-5, KDM4C, LDLR, PCGF3, PPM1E, RASSF2, SAR1A, SLBP, SUN2, TLE1, TLR1, XRRA1
Column: 41375_2022_1685_MOESM3_ESM.xlsx-Supplementary_Table_1-Supplementary_Table_1_HGRs_with_variants_associated_with_GC_resistance
Caption: data in primary ALL cells from patients enrolled in St. Jude Total Therapy XVI [**1**]  Table 1

Genes (26): ADA, BMP4, CCBE1, DIP2A, FBXO15, GRID1, GUCY2C, IRF4, IRX2, JPH1, LY96, NOL4, NR3C1, PKIG, PMAIP1, PYROXD2, ROR1, S100B, SGK1, SH3GL2, SIPA1L2, SPRY1, STK3, TLE1, TNFRSF13B, TNRC6B
Column: 41375_2022_1685_MOESM10_ESM.xlsx-Supplementary_Table_8-Unnamed_1
Caption: all GR occupancy sites at GC-resistance accessible chromatin sites for GC resistance phenotypes using 1103**8**  Table 8

Paper: PMC9522591
